Paper: PMC11974651
Gene lists read by software from the paper's tables and supplementary files (Rummagene). Names were converted to human gene symbols, whatever the organism studied; row order is not kept.

Column: NRR-20-3349.nxml-Table_1-Neurological_disease
Genes (8): PSEN2, PACS2, TMBIM4, FUNDC1, MCU, ITPR2, HSPA9, PSEN1
